Paper: PMC3638713 (part 6 of 31)
Gene lists read by software from the paper's tables and supplementary files (Rummagene). Names were converted to human gene symbols, whatever the organism studied; row order is not kept.

Column: OTT-6-447-S4.xml.xls-t-test_p-value_threshold_0_01-Unnamed_52
Caption: Health. The fold changes of genes that were upregulated in cancer are also reported (**Supplementary Table 4**)  The fold change of genes that were upregulated in cancer
Genes (2050): TRIM22, GPR107, CMC4, FOXN3, FCER1A, KAT6B, CHKB, DR1, PSMD4, NBAS, SNUPN, PCDHGA6, IFNA16, NR1D2, PCDHGA10, AKAP11, EMP3, ATAD2B, DZIP3, CCT6A, HOXB5, PIBF1, DBF4, GMPS, UTRN, NAB1, ZBTB43, HSPA9, COX11, ATP2B1, TOP1, PPP1R16B, SRSF3, PLAA, MOB4, C2CD5, GALK2, FAM193A, WASHC2C, STAMBP, TUG1, ZMPSTE24, PCDHGB5, ADAMDEC1, PAF1, CRACDL, NDUFS1, GTF3A, TUT4, GLA, DUSP14, MEF2A, BNIP2, IRF4, SRPK2, PGM3, PDIA3, SNED1, DYNLT3, SPIDR, SNX2, SNRK, PRRC2A, SMC5, DNAJC2, RIMS1, STAR, EEF1B2, PSMC5, LGALS2, RPL6, DNAJC7, PAN2, HMGN3, CXCR5, NET1, PIK3C2A, ATF6, LHX1, RSRP1, WDR43, SCP2, NMI, TARBP1, OGT, ZNF253, EIF5B, FSCN1, CDO1, ATG12, CAST, SERPINB6, GALC, SAT1, GPSM2, AGPS, DNM1L, POU2F2, NUFIP1, EIF2B4, PIK3CA, RGPD6, TES, FAM171A1, RBM14, NPEPPS, EEF1A2, ZIC2, EEF1D, PRKCA, PDPN, KLF4, TRA2B, DDX21, C1QBP, DHFR, RABGGTB, PLK2, SERBP1, TRAF3IP3, ZNF85, MN1, NUP58, LARP7, CALCA, PRMT1, CDK8, PRIM1, PDS5A, NASP, PSMG1, ITGA2B, LUC7L3, GDF15, NR4A1, RGPD5, PITPNB, TRIO, ESD, ZNF345, ERG, DDX3Y, RPL12, LIMK2, UBXN2B, TCAF1, CAPN2, TLR5, FAM91A1, ACTA2, USP1, CRIP2, PABPC1, TAF9, MAFF, TNFSF10, TRAM2, CDC45, KIT, ARPC3, CD83, SMARCA5, NDUFB5, LNPEP, MAPK12, MBD4, MON2, SORD, PSME4, ASF1A, COPS2, RAD51C, PTPRC, MAP3K11, HTATSF1, ORC2, SNX1, RABGGTA, THUMPD1, COL6A2, ADAM17, GCDH, MFAP1, ABCB7, NEMF, SCAF11, BIRC2, RSL1D1, VPS13A, TTK, ANKRD26, NME1-NME2, GPR183, NUMA1, GNAQ, ARID4B, PSKH1, CASP7, CHD1L, RUNX1, XPC, FOXJ1, CETP, SGTA, ZC3H11A, TM4SF4, SNRNP70, CALCOCO2, AATF, FOSB, UPF2, PSMC4, SIAH1, PDHX, ZNF354A, AASDHPPT, RELB, TMEM87A, CA12, PKD2, RSRC2, ANGPT2, PRDX3, CCT2, FGF4, MDK, DLGAP1, EVI2B, CCNT1, MUC2, MTF2, TP53BP1, SOX4, NXF1, LYST, FRYL, SNRNP200, IBTK, AMD1, RRAS, METTL3, SH3BGRL, PTPN6, LY75, ZMYND8, P2RY14, UTP3, HMCES, CDK10, VAMP5, CHD9, TNFAIP3, FGL2, GPX1, MAP4K4, SLC30A9, TAF7, CRIM1, EBAG9, THY1, ZNF207, SLC25A6, PCCA, BPTF, RPS3A, ZNF146, GABPB1, FCHSD2, RRP1B, DST, SLC17A1, RABGAP1L, CACYBP, ATP6V0B, LTA, POLR2H, HMGXB4, BLTP2, RSBN1, SATB1, PLXNB2, AP3B1, KIN, AIMP2, EIF2S1, ATP5F1C, EIF3D, FAS, VDAC2, SCAP, ATR, EIF3E, RND1, MFAP4, ATP11B, TMX4, MAPK8IP3, GCSH, PUM2, TNNT3, CUL2, ACADVL, HOXA9, ZNF428, CCT3, GMDS, CERS6, NAP1L1, ADRM1, TDRD7, PDIA6, NME1, ADORA2B, EMP1, HAT1, TSR3, HLA-DQB1, CLPX, ABHD3, UBE2N, NDUFS4, DPH2, EIF5, IFI16, ZNF512, GPR18, POLR2G, PPRC1, TEKT2, CLIC4, CDKN1B, RAP1B, COIL, GFPT1, CTSB, HIF1A, BCL11A, VPS45, BAZ2B, EIF1AX, SART1, ABCF3, CNBP, MDH1, ZBTB1, EPS8, PPP1CC, AGL, BCL10, ATP9B, NUP153, TOX4, PRKDC, MAK16, MTHFD1, CRYZ, MSMO1, ING2, UPP1, PTPN12, DUSP5, ATIC, RPS7, RAD51AP1, TPD52L2, KCTD17, CBX1, NAE1, FST, RHOA, TSC1, REEP5, NUDC, ZNF593, TASOR, UBE2I, FES, DSTN, EREG, RBPMS, PHF3, DEK, SLC15A2, HLA-DRB5, ATP6V0E2, KLF6, DUSP7, DICER1, RMND5B, POLD2, GRIK1, MAP3K5, PFDN4, SH2B3, KIF2A, HLA-DRB3, IARS1, TRIM28, F3, SAXO6, ZNF292, NCK1, RCHY1, HDC, MTREX, CRIP1, ESYT1, PCDHGA5, PBX3, TMEM243, YLPM1, HLA-DRB4, SRSF11, ZMYND10, SPECC1L, PTBP1, MYCBP2, HNRNPH3, RAB5A, RB1CC1, DDX10, ITPRID2, ZNF75D, NONO, SYN3, MLH1, EXTL2, SNX4, PFKP, SDHD, SAP18, PSMC6, HSP90B1, IRF7, ACTR2, HSP90AA1, HMGN1, PPIL3, SEC14L2, HNRNPA3, TLR2, SQLE, GCFC2, BCAT1, HLA-DRB1, MIA2, CSHL1, USP22, RGL2, IMP4, PRNP, STK3, TFEC, UBE2L3, SUMO1, FLNA, PDCD4, TSC22D3, GMFB, SYNCRIP, PCYT1B, ST8SIA3, VPS13B, CAPZA2, DDX3X, BAK1, HNRNPU, TPM3, IGBP1, MZF1, PITRM1, CTNNB1, ADAM9, SUCLA2, RASSF1, PAQR3, MAPRE1, FAAH, SPOUT1, NNT, HMGN4, HLA-DPB1, HSPD1, CUL5, NPM1, GNA13, RNF6, SNCG, NF1, HNRNPCL1, HMG20B, CEP170, TEC, EGR3, SUCO, VPS26A, TBCB, ARFIP2, GLRB, FUS, HNRNPA1L2, CD99, MYCN, ATP5PD, CDC42EP3, SCAF8, MBD3, EIF6, BNIP3, IL13RA1, GAS7, PCDHGA1, CDKN1C, SERTAD2, BOP1, UQCRB, HIBCH, RPGR, SECISBP2L, STMN1, HLA-DQA1, MPHOSPH10, IFI44, H2BC13, DPY19L4, ACAP2, NBN, KLK11, SLC25A1, PAPOLA, PSMA4, ATPAF2, SEC13, LRPPRC, BIN1, RAP2A, RAB21, MTSS1, UBA2, H1-10, ICA1, CXCL3, TOPORS, GRHPR, ACYP1, PALM2AKAP2, IFNGR1, S100A10, OXA1L, STRAP, VAMP2, TNFAIP2, BLMH, ATP2C1, ZBTB11, FAN1, TGIF2, BTF3, NACA, SP3, LSM14A, STX12, CD34, EPS15, FLNB, TKTL1, GLOD4, RPS25, RALA, PTPN22, LSM2, PAICS, N4BP2L1, STAG2, SNRPB2, SLC39A8, PSMA6, TEX30, PCDHGA11, FRY, UBE2D3, SENP6, PTEN, NOP16, TRIAP1, EID1, VIM, CD58, ARHGAP45, U2SURP, PRDM2, PSMA2, PABPC4, CCNH, RABGAP1, PSMA1, MAGOH, CYFIP1, PCDHGA3, CELSR3, EXOC3, IFRD1, RUVBL2, ERP44, EIF5AL1, PCDHGB1, NME2, DAD1, CDC7, ANKRD12, ZNF195, CGGBP1, NAMPT, HSPA4, NACC2, PCGF1, GLMN, RAPGEF3, NFATC1, ITPR2, EWSR1, EFNB1, NPM3, FOXC1, DDX46, WAPL, ARHGAP1, EIF2S2, SP110, COMT, RDX, HEXA, ICOSLG, DHX15, PPP2CA, HHEX, MTX2, TCF12, RNF13, TRMT1, HSD17B4, TRAM1, IFNB1, ABI1, MRPL33, CGRRF1, R3HCC1, ZNF780A, NBR1, BCL2, STAM, EIF4B, RANBP6, APLP2, ITGA4, PTPN2, ZNF250, PEX3, ACAA2, MED1, IL10RA, CDK3, CCNG1, THAP12, FAM13A, ATG13, SLC25A3, MYOF, TWF1, SH3GLB1, CNOT8, ABHD5, PEX19, EIF4G3, CLSTN1, BTBD8, CCT8, SRGAP2, EIF4E, BMS1, ZNF638, METAP2, UBA7, DOC2A, HAO1, CAPRIN1, DENND2B, EEF1G, PCDHGA7, FAM216A, EFR3A, KDM6B, PDLIM5, ARHGEF7, WT1, CDC123, EIF2AK2, POLR1C, TMEM123, POLB, NSFL1C, SUGP2, POP5, FSTL4, RABEP1, HNRNPM, JUND, CFTR, RGS1, CDK17, RIF1, MYO5A, XPOT, PTGS2, KCNE1, FARSA, SMN2, UBE3A, PTS, MAML3, USP6NL, NAB2, NUDT21, PIAS2, HMGCR, XPO1, RAP1GDS1, HAUS7, SC5D, ARMC8, ADIPOR2, COPS5, BTK, RAC3, SACS, PSMD7, CENPC, RPL34, EIF4H, PPWD1, IRF5, CHRFAM7A, TLX2, NDUFV2, DIMT1, RPS6KB1, CLASP2, VRK1, XPNPEP2, PPP1R15A, NFE2L3, ADCY9, PRKAB2, PRMT3, ABRAXAS2, PKP4, TPR, UBXN8, CLASRP, BCL7B, PCDHGB7, SRRM2, AIPL1, RTCA, TLE4, SUCLG2, PTPRCAP, GTF2H1, ZNF410, KAT6A, SCO2, SERPINB8, WASHC2A, KRT18, TRAPPC8, MPHOSPH6, FAM168B, EIF3I, MCM6, RO60, PIKFYVE, RPL22, RAPGEF2, OS9, IL18, CSNK1E, TARDBP, CPD, VPS4B, TCIRG1, SAG, ABCD4, DPYSL3, CHUK, WNT7A, KIDINS220, JOSD1, YIPF1, INTS3, POU6F1, SAFB, DYNC1I2, HOMER3, ZMYND11, CLIP1, SH3YL1, SLC35E2B, SPOP, CD2AP, IMPDH2, RAB14, PIGH, RNF185, COX7B, POM121L2, CLTC, SLC25A46, PAFAH1B1, HDAC5, GATD3, TPSB2, SNRPB, SMAD3, BTG3, C5orf15, YBX1, TMED3, CD200, MTCP1, NUP160, HSPA8, RER1, FNDC3A, ABCB6, RNH1, DHPS, PMS1, PPP1R37, TSNAX, ZBTB16, RAB27A, RYBP, CNIH1, PPT2, ABL1, PDE4B, RPL4, UGP2, ERCC5, RHOQ, LDHB, ANAPC10, MIPEP, RASA1, PDE1C, NTF3, CD44, ATP6V1G2, QKI, ZC3HAV1, PIK3R1, RARS1, NXT2, USP32, PSMC3, SNAPC2, CTSA, KLF10, PIEZO1, NAAA, GOLGB1, PCDHGA4, PCMTD2, CASK, VLDLR, EHBP1, IRAK3, MTAP, NUCB2, ANKMY2, PRPH2, CD96, NAIP, NSA2, SCFD1, PLCB2, STS, MAP1LC3B, ME2, RPN2, UBXN7, PTP4A1, IQGAP1, RBBP8, ITGB1BP1, DDIT3, RNMT, RPL17, C6orf62, CCP110, SRSF1, AGT, ITGB3BP, TIMM44, GRP, PCDHGB4, UCHL3, NPR3, RPL38, ECHS1, PUM3, LYN, TRAPPC6A, CDC16, RASGRP1, HIRIP3, TBC1D1, ENPP1, BUD31, ACBD3, CCDC28A, HNRNPK, TCEA1, SLC5A3, COPS3, RFX5, BAP1, BCAM, CCNG2, RNF139, PSMB4, AHDC1, SNAPC1, PPP2R2A, TRAF5, MPDU1, IARS2, LAMP1, KLHL23, TRIM26, AGFG2, NR3C1, JMJD6, PUF60, ASAH1, MAPKAPK3, TIAL1, SLC24A1, UBR5, EEF1E1, DKK1, TAX1BP1, RBBP7, ICOS, MAPK6, ZNF43, VAMP8, CYCS, EVI2A, FNBP1L, NLRP3, USP24, ICAM2, ATRX, PCDHGC4, S100A4, NR4A3, SOCS2, OFD1, MFGE8, CD1D, ABCC1, ZFY, TNF, PDE3B, DDB2, RANBP2, PIN1, FARP1, CAND1, TNNT1, RUNX1T1, NCLN, KDM3A, PTGIR, SPINK2, RBPJ, SMAD4, PRKCE, FLT3, FNBP1, SRSF6, P2RX1, KPNA5, ANXA2, DHX38, BOLA2, NFIL3, NOMO1, TNFSF9, PHKB, MRPS12, DYNLT1, MET, PON2, ZNF91, SMURF1, SSBP1, ANXA1, UTP18, ALG8, HOXD13, PRP4K, CPA3, ALPI, XPA, NEDD9, ARFGAP2, BRINP2, ITGB7, APOBEC3F, POLR2C, KTN1, MAP4, PLA2G2A, BMP2K, TNPO1, ABCB9, EZH2, CXCL8, RPS15A, GRSF1, CHAF1B, CEP162, HOXA10, CD55, STAT1, RCC1, DARS1, RNASEH2B, UBE4B, NFE2L2, NAPG, RPS24, IPO7, SRSF2, CCDC22, EPM2AIP1, PRAME, SREK1, ATXN10, TAB2, RHOC, IFT20, ATP5MG, VPS13D, TRIM23, BHLHE40, ZNF518A, RBM39, BBS4, RABL3, PHIP, TFAM, JAG1, PSMD14, ANKRD17, ACAP1, PSMD1, CHMP2B, PISD, HSF1, CDK19, CCDC69, ZNF266, ADNP2, ZC3H15, UBA1, VWA8, PSME2, PMPCB, MDM2, ENTPD4, SAR1A, HEXB, ETV6, SMS, KYNU, POLR2B, KBTBD2, FAF2, TOMM70, WDR13, ADCY1, CNOT2, AKAP10, USP34, MATN1, GPN1, G3BP2, DECR1, ENO1, COG4, AKAP17A, NSMAF, NPIPB3, CYTH3, RPL14, TRDMT1, CLEC11A, KAT2A, USP14, FRG1, IRAG2, SAMHD1, CD164, FAM161A, H3-3B, EIF3H, SCML2, ADNP, SEC31A, CDC5L, CDK2AP1, TNFRSF25, MAP3K7, DUSP6, ERCC1, RAD23B, DCP2, SRPK3, WASHC4, RFX2, ATF3, DPYD, EIF3M, NCBP1, DNAJB6, WDR47, BBIP1, MEF2C, CHRNA7, DOC2B, MEIS1, PSMC1, TSPYL4, FMR1, MGMT, MSH2, STAT6, MYL6B, CALM1, SPAST, MEST, PRKRA, ICE1, SNRPA1, PRPF40A, KCTD20, NCSTN, PSMA3, NDUFA5, NARS1, IL27RA, DDX5, DIAPH2, INSR, USPL1, BICD2, CALM2, IDH3B, CCL23, SDHA, ZFC3H1, NAA10, CSK, ZNF189, CUL7, KCNA3, CTNNAL1, ELF2, HPRT1, GNAI1, RGR, ITPR1, PTPN11, FBL, SF3B1, GET1, SLC39A6, YTHDF3, KIFAP3, TNFRSF10B, SSR1, USP9Y, FAM20B, PTOV1, RBMS1, KIF5B, SCCPDH, CBFB, SNRPN, GGT1, PLIN2, RBM10, ZFX, RAD50, MT1A, ZNF443, CHN1, PRPF6, ZMYM4, CCT5, COG5, PPIE, ZNF24, BRD2, RIPK2, RNF113A, YTHDC1, NEK1, IGF2BP3, KLF9, TIPRL, TMF1, TRIM37, ADAR, NRAS, CEP68, RPL10A, MYOM2, ANGPT1, EGFL8, DRC3, PI4KA, MYO18A, DISC1, GABRG3, TRAF4, DENND4A, SMG6, GPR176, INPP4A, ADAM28, SARAF, SNRPA, MNAT1, CTNNA1, KRIT1, MAP4K5, P2RX4, RPS5, H1-4, FOXJ3, AAK1, URM1, NTHL1, ROCK1, HLA-DMA, ELOC, NDUFV1, CRYBG3, CFDP1, PTPRE, ENOX2, CCNT2, OGA, VAMP4, PHF14, RAB2A, SMCHD1, NFKB2, SMAD2, MMRN1, DLD, MARF1, PHF1, BRCA2, EXOSC10, WWP1, BRCA1, TPSD1, PDLIM1, SMARCD2, INTS1, S100A3, SRF, GLIPR1, TOMM20, CIRSR, ATP5MC3, RPS19, VHL, PPP1R3C, MBTPS1, EIF4G2, CAPN7, DHX29, SWAP70, ATF4, YWHAQ, HSD17B10, UCKL1, MSL1, ING3, FAM32A, NIPSNAP2, AVIL, SAP30, MANBA, ARHGAP4, AKR1A1, SMC3, FASN, IQCE, MAST2, ZBTB48, RAB11FIP2, FEZ2, SF3A2, HNRNPC, PPIG, RASGRP3, CREG1, EFEMP1, FNBP4, ZNF148, ARHGEF6, ROM1, DUSP2, BTBD2, JTB, ZMYM2, NKTR, MAGED2, TAF6, RCN1, ZNF799, RARG, TENT4A, CPT1B, ZDHHC17, DCUN1D4, GPR19, NHP2, NHERF1, ICAM1, DYRK1A, RRAGB, DMXL1, CEBPG, SRP72, EOLA1, ZNF337, CDK6, ADAM10, ADD3, OAZ3, JUN, SUB1, ARAP2, MORC3, CYB5B, ACOT2, SMC4, TCP1, DNAJB12, ATP1B3, AHNAK, PSPH, ABCE1, RLF, TAOK3, AKAP9, ZEB2, GJA1, TSC22D2, MOAP1, RPS6KA3, HLA-DOA, GALNT1, IL5RA, PCDHGC5, DEPDC5, CCR1, OBSL1, PRRC2C, NDUFS7, MORF4L2, STK38L, TUBA1A, PCDHGA8, RB1, UBE2E1, TIMP1, ANKRD36, RAB4A, QTGAL, MYL3, TARP, PNPLA6, SYPL1, GNPAT, HDAC2, PBX1, PARP2, FYB1, ESR1, LDLR, WASF1, DAAM1, PCDHGB3, SEC62, ATP2A2, SMARCA2, DHX9, CCDC93, CHRD, TDG, SRSF5, IQGAP2, SLC49A3, RPS6, INPP5E, YIPF3, BZW1, SSBP2, CLEC2B, GTSE1, SP100, AK2, NEK7, PRKAR2A, RIN1, BRAF, SMARCE1, AOPEP, DUSP3, GDI2, INPP5F, TAGLN2, EOLA2, ZFAND5, USP8, ABCB4, RNPS1, KCNMA1, EIF3G, PSMD13, CCDC85B, YPEL1, CYP51A1, PSMB10, TSC2, ADK, HSPA13, NGDN, ACSL3, RBM34, PROM1, CETN3, UQCRC2, BMI1, ZNF117, ANKLE2, NOMO3, PRKACB, ZBTB35, KRR1, INSIG1, PPP2R5E, ENTPD6, PPM1F, GGPS1, MYH3, PANX1, HIVEP1, THOC2, TARS1, SPRY1, PECAM1, PCF11, ZNF101, DNTTIP2, CDV3, WSCD1, DUSP10, DMAC2L, PTGES, PHYH, SLC25A42, TBXAS1, MDFIC, STXBP3, ANKRD36B, LTN1, SREBF2, DENND5A, NMBR, PCGF3, SSB, RPL9, DDX39A, DBI, SNU13, TRH, RPL5, USP33, SLC46A3, SYCP2, CHERP, RPL7, BTBD3, RPS27A, DPYSL2, NFASC, TMED5, BLTP1, METTL18, RGPD8, GATB, CEBPZ, DOK4, METAP1, BMP6, STRN3, NOLC1, ZNF136, KDM5B, NEDD4, GNL1, POLG, DMTF1, INPP1, ZZZ3, PAEP, RCBTB2, VEZF1, PPP1R12A, PARP3, GLUD1, CHD4, LMNA, MTDH, PPP2R5C, RALY, SET, PRPF18, HSP90AB1, ITGB1, YWHAE, RNF8, IL1RAP, NREP, CD46, TRIM13, NFKBIA, RAD54L2, NCOR2, RAMP1, PRPF31, FCGR1A, MOB1A, MED13, PES1, CREM, YWHAZ, SACM1L, WTAP, PDCD10, MTUS1, LEPROT, OTUD4, KLF7, ATF2, CYP2A13, ARL4A, RPL18A, ZMIZ1, VILL, MDN1, DOK1, TACC1, ETFA, CFHR1, N4BP2L2, GLT8D1, SNAPC5, RGS10, POLR1F, CTR9, CEBPA, NCBP2, ALG3, ABCA2, UFD1, GNL2, GCNT1, HDAC9, TERF1, BANF1, TLK2, GP9, KIAA0753, PLXND1, SPAG7, CPSF1, ZNF202, CDK7, GATA2, CLK1, RFC4, JAKMIP2, ZNF44, KARS1, GSS, C1D, KRT8, UBXN4, HOXA5, MLLT11, MPHOSPH8, PCDHGB6, FH, HPGD, NDUFS3, ZPR1, IL1B, PLCB1, PDE8A, PRR3, LGALS3BP, GLS2, RGN, SEC31B, GGCT, ASCL1, PRKCB, DLAT, PPIP5K2, LGALS9, CXCL2, CEP350, ANAPC13, PUM1, RAD21, EXOSC8, CASP8, USP4, POU4F1, PRKACA, SON, PGRMC1, EIF3C, SH2D1A, HOXA4, RBBP6, BUB3, BLM, PATZ1, SPG11, CFH, DDX27, TIMM17B, USP6, DAP3, PLK4, EBNA1BP2, POLR2D, GLO1, SLC15A1, NR4A2, RBM5, SLC6A15, MRE11, SOCS6, ZFR, PNN, HSPBP1, HSF2, AHR, EDRF1, MAPKAPK5, ACADM, MRPS27, CNP, CUL4B, INPP5D, NR2C1, APBB3, LMX1B, AIF1, GNA15, ARL6IP5, ARIH1, SIK1, HMGCS1, UBE4A, SERPINA3, CACNB4, NR1H4, CUL1, GUCY1A1, NUCLEOLIN, ETF1, SMC2, ZNHIT3, RPL23, SMARCA4, MIF, WDR18, TSPAN3, EEF2, PHKG2, MACF1, PLA2G4A, PRDX6, ITPA, TOP2B, SOS2, MMP19, F2RL2, FUBP1, PSMC2, ASCC3, CTCF, MTRR, REL, PFDN5, BUD23, MAPK9, PSIP1, CASP3, EIF2S3, MED6, MTMR11, PRKCI, FUBP3, ACSL4, COL11A1, LGALS1, ATP5F1B, SERPINB1, CASP6, MPG, PDS5B, DCTN6, HACD2, IL10RB, PTTG1IP, RAB27B, PCDHGC3, PAK2, JMJD1C, DESI2, NOMO2, MCL1, CLINT1, CHD8, PREPL, DNAJC13, KAZN, PCDHGA12, CASP1, CNTRL, ZFP36L2, MBNL2, ASMTL, ITM2A, EFNA5, CRY1, LY6G6D, LILRB2, CLK2, AFDN, NRP2, RECQL, SNRPD2, SOS1, APBB1, TDP2, CUL9, HOXC4, UCK2, MPHOSPH9, MYB, SLC18A2, OPA1, MTIF2, ZNF33B, TIPARP, YAF2, ERCC2, FNTA, BAG5, DDX1, UBA3, OPCML, PCDHGA2, UBE2J1, EZR, GCKR, RDH16, MAPK7, SLC25A36, VAMP7, SETD3, ADA, C11orf58, VBP1, BACH1, XRCC5, MTA1, MTHFD2, ITGB4, BAZ1A, ZNF222, RRP12, ECD, EDC4, RBM6, FADS1, PIK3C3, SMC1A, TSPAN8, SLC35A1, H2BC15, IDI1, CNGB1, NRIP1, STK17B, LIPC, RTN4, GNG12, SNURF, RBM25, APOL1, RBM4, GCC2, LGALS8, COPB1, GGTLC2, TPM4, CHD1, MNT, LYPLA1, BCKDHA, USP9X, TYMP, PRPSAP2, ALCAM, MAP3K4, FAM89B, NUP133, VDAC1, URI1, MACROH2A1, EIF3F, EIF1, GJC2, TXN2, PLIN3, ATG14, MUC5AC, SEMA5A, PMS2, PAPSS1, HBP1, PTP4A2, SIM2, SEC63, ABCA5, PIGA, GBP2, PPID, SPART, SPG7, SFXN3, AKAP13, FCHO1, H2BC12, SLC9A6, PCDHGB2, VCAN, ANKRD46, ME1, SUZ12, PHLDA2, HLTF, ABCC4, SPTLC1, ZNF273, CDK11A, UPF3A, CCL3, SRRT, GTF2I, TRIM24, RPL27A, USO1, GTF2IRD2, ITSN2, TAF15, TCERG1, CDH1, UFL1, GM2A, MICU2, PPM1A, VPS26C, PMAIP1, EIF3CL, ZBTB17, TFPI, MBNL1, GIT2, DMXL2, MARCKSL1, ZNF451, ABCD3, ELF1, BAX, HNRNPA1, CIRBP, CEP57, RALGAPA1, RPL24, BCLAF1, EAPP, SETX, RBMX, JAK1, OSGEP, CD33, H2BC14, HSPA5, BMX, EXT2, TGIF1, PNISR, CNOT4, TIA1, TLK1, HLA-DRA, RPS6KA5, MTMR6, THOC1, MRPL3, BIRC3, EPHB6, TRA2A, NCAM1, DHRS1, PSMB8, ATP13A3, TPP2, CFD, SFPQ, ERI3, TOM1, HLA-DMB, NKRF, TRAF1, IK, GSE1, ANKRD28, BBX, SCAMP1, IMPDH1, AIMP1, TPSAB1, SRSF10, RAB32, TPP1, HAUS3, RAB9A, SEC24B, PCDHGA9, CD302, CBX3, CCR9, TTC3, LRRFIP1, HNRNPH2, ANKRD6, RAB1A, ETS2, PKN2, PYROXD1, LILRB4, IPO5, CCNC, ORC3, RGPD4, PARG, PJA2, SKIC3, AHCTF1, NOP56, RPP40, REV3L, ELP1, TM9SF4, ZNF284, BMP4, BRD8, DNAJA1, NIPBL, LY86, MPV17, XRCC6, SLC25A13, MIEF1, YME1L1, MRPL19, RPP38, TRIP11, EIF4A2, GSAP, SMN1, NDRG1, OSBPL8, IDS, RCN2, GK, CBR4, DCTD, DPY19L1, POLR3C, NUP155, CCNA1, RRM1, MCFD2, HNRNPDL, MSH6, GOLGA8A, YY1, SUSD5, IMMT, RBM12, YES1, CD69, PLAGL1, NDC80, LYRM1, SNN, ACOT1, SMURF2, CASP4, MAP2K2

Column: OTT-6-447-S4.xml.xls-t-test_p-value_threshold_0_01-Unnamed_54
Caption: Health. The fold changes of genes that were upregulated in cancer are also reported (**Supplementary Table 4**)  The fold change of genes that were upregulated in cancer
Genes (60): FUT6, NCOA2, TAF6L, PLA2G6, ADIPOQ, EPAS1, ESR1, STK25, SMAD5, MYOC, CREB1, AAMDC, MAD1L1, ADGRL1, PIEZO2, SSRP1, H4C4, SLCO2A1, PIK3C3, ISG20L2, ZSCAN32, FAM163A, TBL1X, SNRNP70, REEP1, CFAP410, RAP1GDS1, ADGRB1, RBM19, PDE4DIP, KRT37, ANGPT4, ATP7B, BLM, MAP4K4, IFT25, GGT1, ARFGAP1, SNUPN, SIN3B, HCFC2, SLC67A2, BTN3A3, GFOD2, NPR2, POU5F1B, APOH, CADM1, MLXIP, PRKD2, POLR2B, FBXO38, AQP7, IDH3G, RANBP2, STMN1, NFIB, PGK2, MARCKS, CCNT2

Column: OTT-6-447-S4.xml.xls-t-test_p-value_threshold_0_01-Unnamed_56
Caption: Health. The fold changes of genes that were upregulated in cancer are also reported (**Supplementary Table 4**)  The fold change of genes that were upregulated in cancer
Genes (34): TAGLN2, EPHB4, TRIM27, ANXA2, SERPINI2, STX4, PEA15, ARIH2, GLA, TMEM260, FANCF, SUZ12, GALNT11, ANK1, SLC75A1, NFATC2IP, VAV1, FASN, ZNF212, CYB5R3, INTS1, FAM186A, PRPSAP2, GNA11, SOD2, AP5Z1, ATG5, ELK1, EIF5B, MYH10, WWC3, C11orf24, BTK, CANT1

Column: OTT-6-447-S4.xml.xls-t-test_p-value_threshold_0_01-Unnamed_58
Caption: Health. The fold changes of genes that were upregulated in cancer are also reported (**Supplementary Table 4**)  The fold change of genes that were upregulated in cancer
Genes (52): SPACA9, MYO15B, DCUN1D4, MLANA, GLS, DBI, PDE6D, POLR3G, PPFIBP1, TXNRD2, IFT25, RRAS2, LEPR, VCAN, CADM3, LCN1, RPS6KB2, SERTAD3, TBCD, COX11, WBP4, UBA6, ABCF2, ABCA6, ADGRL4, INPP4B, PTGDS, ZSCAN12, TTLL5, CCDC70, ILRUN, ARHGEF15, RABL2B, HUS1, PPID, RABL2A, FAM131A, CTSS, SVIL, H2BC14, SLC26A3, LONRF3, STK4, BPNT1, RBM5, EFHC2, NAPG, FBXO9, TEK, PWP1, IFFO1, WNT1

Column: OTT-6-447-S4.xml.xls-t-test_p-value_threshold_0_01-Unnamed_60
Caption: Health. The fold changes of genes that were upregulated in cancer are also reported (**Supplementary Table 4**)  The fold change of genes that were upregulated in cancer
Genes (54): MACF1, PIGZ, LETM1, FBXO9, ATP9A, BECN1, IFITM1, DIO3, SGF29, CD59, P2RX6, EML3, GOSR1, ARPP19, SCN1B, LEPR, CRYBG2, ZBTB20, SBNO1, MID2, SYCP1, EIF5B, SRPK2, UBAP2L, SLC25A22, RXYLT1, PRAMEF11, RALGPS2, SLC25A11, SIAH1, MAP4K1, CYP3A43, SRP54, NSD3, RPL10, ADAP2, BMP2K, SRGAP3, ZXDC, ATP2B2, MTERF4, CSE1L, PPP5C, NOP56, GUCY1B1, KLHDC3, QTMAN, RUBCN, PPM1A, DPPA4, MYL4, R3HDM4, ACRV1, DDB1
